Paper: PMC11393909
Source: Rummagene, which extracts columns of genes from supplementary tables. Genes are given as human symbols even where the study used another organism, and not in the table's order.

Column: cancers-16-02985.nxml-Table_2-Gene
Genes (8): BAP1, FH, FLCN, MITF, MSH6, SDHB, TSC1, VHL
